Gene lists read by software from the paper's tables and supplementary files (Rummagene). Names were converted to human gene symbols, whatever the organism studied; row order is not kept.

Genes (1686): NRGN, SARAF, AVL9, CDK2AP1, C5AR1, SLC25A3, HAPSTR1, RPL7A, TAF10, BLVRB, COMMD7, SFPQ, MED28, RNF138, PGD, PLCB1, MAN2B1, HAGH, ITGA4, RFTN1, DPYD, RARA, TMBIM4, NCF4, TTC17, SRSF3, ETHE1, CARS2, ERP29, VAV1, MAGEF1, UBE2J1, MPEG1, VMP1, POLE4, DDX39B, HNRNPH1, BTK, RASGEF1B, TNFSF12, SNAPC3, NREP, RPS6, SH2B2, SH3BP1, LY6E, TPM2, ARL6IP6, CMTM7, IQGAP1, FBXW7, NDUFV1, SNRPF, RPL31, SLC7A7, RPS16, STXBP2, PPP1R15A, SPIDR, GSN, ARF1, PDCD4, RIC1, LIME1, PPIA, WDR26, BST1, PABPN1, TTC7A, PTPRC, PHACTR1, MAPKAPK2, IDH2, SDHAF3, LRRC26, MCTP1, PARK7, EHMT1, SON, ADAM19, RAB24, NCOA4, SPCS1, GNG2, TUT4, ABHD3, EEF2, ST6GALNAC4, SEPTIN6, XBP1, RPL27, FIP1L1, CHD9, CREG1, DEF6, UTY, ADGRE5, DUSP6, SLC24A4, ZNF207, VAMP5, SLC49A4, ADGRE2, RNF13, JAK2, ALDH16A1, EVL, MKLN1, SUPT5H, NEURL1, N4BP2L2, NFATC1, PLXDC2, C6orf62, C11orf21, CMTM3, GPRIN3, S100A10, TBC1D22A, CSK, PNP, HLA-DOA, PTPN18, LYL1, HSP90AA1, CUL5, MYH9, NCF1, TBC1D10C, TLE4, IFITM3, APOBEC3A, ESYT2, CPNE3, PHF21A, ABCE1, TBC1D10A, SSR3, HK3, FNDC3B, ENHO, NEMF, TLR9, NUCB2, KCNK6, ACAP2, GPI, UBAP1, RHOG, HSPA1A, KIAA0040, DDIT4, S100A12, RIPOR2, WASHC4, CRTAP, RELL1, UVRAG, OGT, TUFM, RPL3, R3HDM1, METRNL, IL1RN, KTN1, UPK3A, RNASEH2B, ELMO1, UBE2B, FNTA, SYNRG, LUC7L2, IL18, SCN9A, FOLR3, AFF3, RPL4, SIDT2, SESTD1, SEC61B, IER3, RPLP1, PHTF2, SCAMP5, RPS8, NADK, DRAP1, IER5, PLIN2, SPATA13, PRKCB, TMEM170B, CGAS, TMEM205, HLA-DRB1, ODC1, PELI1, B2M, DDOST, EPRS1, GAPT, MAPKAPK3, DAPK1, RMC1, ACTN1, PRPF19, ALDH1A1, SERINC1, RERE, ARHGAP15, ADGRE1, DERL3, HINT1, RPL15, MGST1, C12orf57, P3H2, RPL8, PDCD5, BTG2, H2AZ1, RGS14, ARHGEF1, PSTPIP1, RUNX2, RBM39, ACO2, CCT6A, H3-3A, PDE4B, VAMP8, HSPA8, NIBAN3, SLC6A6, MYD88, IFI35, OXA1L, CCT7, IDH3A, CD302, MAP3K2, P2RY14, MAP1A, SMIM5, NAIP, SULF2, BCL11A, CEBPB, ARMH1, LTB, ZFAND3, PDIA6, USP32, ETV6, CD244, UQCR11, TNF, UTRN, A1BG, SLC8A1, MED13L, VNN2, TPM4, FAM91A1, IFNGR1, CCR2, DHRS7, NOP58, AP1S2, CAPZA1, CFL1, ANXA4, RBM5, PTRHD1, UBC, LAMP5, AIF1, SNRPN, TCF7L2, NDFIP1, ARRB1, ADAP2, RBBP7, HRH2, JUND, MARCKSL1, EML4, TMBIM1, HMGN1, HEXB, LAPTM4A, PDIA4, FCER1G, GNAS, DDX3X, SINHCAF, PNPLA2, WASHC3, SRPRA, PIK3R1, IRF2BP2, SNAP29, PLBD1, ATP13A2, CERT1, PHB2, RAB29, ZNF385A, ARRB2, TMEM176A, SAMM50, RABAC1, KCTD5, HMGB2, ATM, IFI6, SIGLEC10, RALB, CELF2, ACSL1, NME2, GLS, MTHFD2, MIF4GD, DRC8, EPC1, CXCL10, ARL6IP4, VEGFB, FUS, RBBP8, PAXX, HERPUD1, LDHA, MBP, PPM1G, CD47, SLC2A3, MT-ND2, STX16, CALM2, PACSIN1, SEC13, MTMR3, SERPINB1, IGF2R, PLEK, ATP5F1B, CLIC2, CD86, MT-CYB, PLAGL2, NAGK, CLEC7A, RBBP4, FOSB, HLA-DPA1, CWC25, TSPAN13, ZDHHC17, MARK3, RAPGEF1, TMC6, AGTRAP, CD164, SPINT2, CTSH, UBE2N, CD46, RNF141, RPL29, RBM3, DOCK8, RTN4, LRRC25, RNF11, MYO1G, ATP6V0C, RASSF5, SLC66A3, NOPCHAP1, NME1, PHF19, SHTN1, EIF3L, NOP53, CYTH1, NPC1, PID1, ALDH2, TAF1D, TBXAS1, BNIP3L, TRAPPC5, SCLT1, HSPB1, MYO1E, TPM3, LST1, PAIP1, CALR, MT-ND6, TTC24, FABP5, UBR4, AGTPBP1, AKR1B1, NR3C1, BCAP31, SLC25A37, VASP, ARPC2, NFE2, ATOX1, METAP2, USP3, SMNDC1, CACNA2D3, POGZ, HLA-F, RAF1, FAM89B, ALDOA, COBLL1, ATG16L2, RBM17, MAP2K3, CLN8, ADAM10, IFIT3, MBD2, HSPD1, SSBP4, KIDINS220, RPL9, CNP, MAP3K8, RPL10, CPVL, SNAP23, SNN, XRCC6, SLC35F3, IFIT2, UBE2E2, FOS, JAML, NDRG2, SLC44A2, MRPL3, TALDO1, CNIH4, ATP5PB, IFIT1, UBB, RAB5IF, TRPS1, HLA-C, SP3, CD33, ACTG1, PIK3CD, FCGR3A, RPL37, CXCL16, LGALS9, IL10RA, FCGR1A, ZNF394, SH3BP2, CYCS, PPCDC, CCM2, PRKAG2, STAB1, CEBPA, NEDD9, ITCH, EIF4H, BID, IVD, EEF1G, CDK2AP2, SLC11A1, HNRNPA0, CMTM6, SEMA4D, MAP3K1, BHLHE40, TSPAN14, SEPTIN1, ALOX5AP, NAAA, NR4A2, HLA-DRB5, SECTM1, WDFY2, CTSC, AHR, BMP2K, PSMA4, RETN, NDUFS8, OPN3, MYL12B, SERPINF1, ZNF217, LMBRD1, PTP4A2, RPS23, PRPF38B, ZNF106, EMB, RPS25, ITSN2, EEF1B2, SULT1A1, ITGB1, STK10, CD79B, ZFP36L1, FOXP1, LRRFIP1, SVIL, HLA-DMA, SYNCRIP, DIP2B, NUP214, TESC, RNF5, HLA-DQB1, RPS5, SNRNP25, NINJ1, VAV3, RLIM, CD99, MXD3, CRIP1, BZW2, INPP5D, ST3GAL1, GTF2I, TECR, LARP4B, HINT2, SRP14, FGD2, VCP, BIN2, CHST7, MIA3, TRA2B, SRSF11, PGGT1B, ATIC, MARCO, MGST2, PYGL, SNRNP200, CCR1, KMT2C, CNPY3, ADPGK, PTGES3, MRPS35, ARHGAP26, NOTCH2NLC, RPL13A, RAB11FIP1, FNBP1, RPL39, PILRA, ARF5, IRF7, PRP4K, CXCR3, TM9SF2, KANSL1, RPSA, SIRPA, NAMPT, VPS13C, ARHGAP17, ARFGEF1, ZFAND6, SH3KBP1, LILRB4, SPG7, CFLAR, LBR, CYRIA, HLA-DQA2, RAB37, VDAC3, CAPN2, TUBA1A, FAM204A, CFAP298, RABGAP1L, ATP5F1C, CSTB, ARL6IP1, UQCRB, BANF1, CDKN1C, SEC14L1, WSB1, CD93, RHOA, RPL17, IL13RA1, GLRX, CKAP4, HSBP1, HLA-B, RTN1, ZEB2, H1-4, CORO1B, PSMB9, RPS17, TCF4, MS4A7, NSMF, ARPC3, DENND5A, IRF8, RBM25, GIMAP2, MDH2, CES1, C12orf75, CHN2, OLA1, FTH1, TET2, NUCLEOLIN, ZCCHC7, NAPA, ARHGAP45, SMCHD1, MSN, ST14, RAB7A, CXXC5, MZB1, NBDY, CTSA, ANXA2, KIF5B, C9orf78, GCC2, RNF149, RAC2, SPN, ARAP2, PSAP, NGLY1, BTG1, APEX1, CTSZ, TNFRSF1B, SIPA1L1, GIMAP4, PMVK, RRP12, CALHM2, SLAMF7, PXN, DNPH1, MT-CO3, TOP1, SMPD3, VCAN, CLIC3, RPS21, ZBED11, PARVB, PARP14, CSF3R, BLTP2, PLEKHO1, PGK1, SSH2, ARL4C, ITGB7, PDCD6IP, CALML4, GCA, RAP1B, TMPO, STRBP, TMEM134, KLF4, NACA, ADAM17, LAIR1, STX7, HCK, AP5B1, MT-ND4, CD2AP, YIF1B, MT-ATP8, MCEMP1, MTSS1, WARS1, CIAO1, PRADC1, MAP4K1, MYBL2, THEMIS2, RHOF, ZFC3H1, TACC1, DPEP2, CSGALNACT2, MCOLN2, CYTIP, DGKZ, SH2D3C, LYST, YBX1, FAM32A, PRMT2IP, SPAG9, RPL21, NCKAP1L, TIMP1, DBI, PPM1J, GABBR1, LRP1, GIT2, PSME2, IL17RA, ST8SIA4, CHFR, MACF1, SUSD6, HLA-E, RASGRP2, FTL, GOLGB1, RIN1, CD68, PEA15, DDAH2, PDIA3, UBE3A, CBFA2T3, ILF2, N4BP2, ROMO1, M6PR, GPR137B, KLF6, CD48, APBB1IP, RPL36, NFE2L2, RASAL3, CAT, C3AR1, TMED10, ADAM8, DDHD1, LFNG, LILRA2, DDX5, CD163, ERP44, GADD45B, H1-10, LTBR, ZFP36, PTMS, ARHGAP4, CSF1R, IGFLR1, CD53, SRRM2, VPS4B, HSPA1B, ZDHHC1, CD83, SLC2A6, STMN1, ABI3, PHC3, PRDX4, CCT5, RBX1, PELI2, HERC1, RPS15A, PON2, LPCAT3, ACAA1, MARCKS, PDCL3, LY86, OSTF1, POLB, EIF3E, SELPLG, SWAP70, RAB27A, FCGR3B, SLC39A10, RPL37A, RIPK2, TOM1, YBX3, TCL1A, PLP2, BLNK, CD58, TIFAB, UFL1, RPL26, ACAP1, SAT2, C19orf38, RPL5, RBM33, HMGN2, APH1B, VDAC1, FGR, CHD1, RPL27A, PPM1K, GNG7, ACTB, GZMB, TCTA, VPS29, YLPM1, MAT2A, GPR183, VSIR, ARL6IP5, FGD4, CCS, BCL3, RASA4, PFN1, PTCRA, DYSF, CHST2, GORASP2, TATDN3, SNX5, SLC15A4, KLF3, LCP2, UCP2, QKI, WDR1, EMILIN2, POLR2J3, MEGF9, SCARB2, STAG1, LGALS2, PPA1, GRN, HLA-DPB1, CD14, SF1, RPS13, CHCHD10, CLEC4A, MYOF, WBP2, TTC3, CHMP4B, ARID1B, LMO2, USP22, STK17B, DEGS1, MAP2K6, GCH1, CD300C, FBXL5, RPS7, SCAMP2, NFKB1, PLAAT3, PHYKPL, ATP2B1, LILRB1, GRAMD1A, TP53I13, CD36, RPL19, PHIP, CDC42EP3, FCGR2B, AKAP9, ARHGEF40, COX4I1, ELF2, RPL10A, NICOL1, MYADM, LYZ, PCM1, LYN, KLF10, GLIPR2, MRPS24, HIGD1A, TRAF4, KCTD12, PPP1CA, UBTF, VPS35, METTL9, FKBP1A, EZR, PRDX1, SRA1, CD300E, CDKN2D, ANKRD10, SYTL1, EPHB1, RSBN1L, SLC25A5, CD1D, DOCK5, GBP2, CFD, WDR11, ITM2C, MDFIC, TBCB, RAN, TADA3, SPEN, C9orf72, DUSP1, MVP, ZNF267, NUDT3, ALCAM, PIK3AP1, PAPSS2, CSF2RB, LMNB1, SCNM1, ANXA1, MYO1F, SPOPL, CD1C, ZBTB7A, PIK3CB, ALDH3B1, RNH1, CD300A, MCOLN1, NUMB, SAMHD1, CYC1, CD44, SMARCD3, HNRNPL, TMEM219, UNC119, IKZF1, ALG2, MXD1, PSMA1, NR1D2, DDX17, RGS10, ARF6, RAB10, SGSM3, EIF4G2, ZNF706, PLAUR, IFITM1, TMEM131L, HAX1, ANKRD11, PTGDS, HMOX1, TKT, RHOC, IRF9, GGNBP2, CYFIP2, TAF15, RAP1GAP2, LPXN, PKN2, CD37, UBL7, RPL12, PTPRJ, PLAC8, KDM1B, UBXN7, LRPAP1, ANPEP, TSPAN32, PNISR, PPIB, RPS20, SELL, GAB2, DMXL2, COMMD9, HLA-DQB2, PLCG2, DDX21, SRSF5, TNFRSF8, BACH1, JUN, RPS12, IFI30, GDI2, GUSB, CD74, SEPTIN9, BAZ2B, FKBP2, NFKBIZ, TRAM1, CFP, SLC38A2, NFKBID, TRIM14, APLP2, ATXN10, COMMD6, RPL14, ELOVL1, ARPC4, IRAK3, ID2, ISG15, CNN2, TLR7, RPS3, FCER1A, MAGED2, ATF7IP, BSG, PKN1, SPIB, HEBP2, SRSF7, CTSD, RPS4X, GLUL, NDUFB9, MPC1, RRAS, HDAC9, GBP5, ATP5F1A, IRF5, EIF4A3, MBNL1, EPC2, C1orf162, SLC20A1, YWHAZ, F13A1, PARP10, PCNX1, SLC9A9, AHNAK, SF3B1, OTULINL, TREM1, SLC1A5, MT-CO1, PTAFR, NPC2, ATRX, HSP90B1, RPS24, CAMK1, SDCBP, GBP4, ISG20, GLIPR1, HSPA5, SMG1, GPBAR1, LMAN1, HSP90AB1, TMBIM6, TGFBR2, ATAD2B, PPP3CA, FAM162A, SMIM3, GAPDH, RPL36A, NAP1L1, CLEC4E, S100A6, EIF3I, AKAP13, IGFBP7, PLAAT4, UNC93B1, COL9A2, OAS1, RUBCNL, AKIRIN2, CX3CR1, RPL7, BATF3, COX6C, IFI27L2, ICAM3, HNRNPM, CEBPD, SERPING1, MT-ATP6, RGS19, MON2, DENND1A, NFKBIA, ARGLU1, CDA, SLC25A6, ZFAND5, APP, PIK3CG, AHCTF1, FUOM, FBXO9, MT-ND5, LDHB, SERTAD2, ADAM15, SPI1, PRRC2B, SEL1L3, ATP5F1E, TUBB, ADI1, GAS6, MZT2A, CDIP1, LGMN, KDM4B, FCGR2A, NOTCH2NLA, CCDC88C, EIF4A2, ASH1L, SUB1, IFITM2, SOD1, TCP1, RIN3, CTNNB1, CKS1B, SNX18, TLE5, FBXL20, RPL13, RBPJ, DNASE1L3, RACK1, POU2F2, RPLP2, JCHAIN, MYDGF, PHB1, TMEM8B, FCN1, CTSL, SNRPB, ATG3, SLC43A2, CDKN1A, RPS15, ADISSP, HNRNPU, ADK, GAS7, NAPRT, USP24, PPP1R2, RPS6KA4, IKBKB, ETNK1, OGA, EXOSC8, CIRBP, AP2A1, SMARCB1, SBF2, DEDD2, TMX1, NKTR, ME2, PICALM, PPM1N, TES, SUMF2, PKM, MT1X, IL1B, BRWD1, NRROS, LUC7L3, ITPR1, FBXO7, ZNF467, RCSD1, BCL2A1, ZSWIM6, USP15, PSMC4, SPCS2, HLA-DMB, S1PR4, FAM110A, ADD1, S100A9, AP1M1, TNFSF10, RPL18, PAG1, HIPK3, HNRNPDL, ARID2, PABPC4, LSP1, PTGER4, TUG1, SLC9A7, NHERF1, FDFT1, MDM4, ADA, TSPO, PTPN2, SRGAP2, ANKRD12, RNF213, C1QBP, LIPA, NCOA7, NDUFB1, CLEC2B, LAMTOR1, GNA15, TOB1, ABRACL, EIF3D, ASGR1, NDUFV2, CCDC88A, INSIG1, PTBP1, PLD4, CST3, CLEC4C, VMA22, DCPS, CDC42EP2, CORO1A, RPS27A, CYTH4, TNPO1, SNX9, NKG7, CUX1, RPN2, HNRNPD, MIDN, ATG101, UBE2D1, BIN1, GPCPD1, IPMK, EPSTI1, CAP1, SIK3, CERS6, MTHFS, EPN1, DUSP5, CD4, TNFAIP3, PCMTD1, DENND3, PABPC1, IER2, DAB2, RPL18A, G3BP2, SLC25A39, CHST11, CDC42, CYB561A3, MRTFA, LMF2, HMGA1, MEF2C, CNPPD1, FRY, ZFAT, RPS3A, PPDPF, FLNB, S100A8, SAMSN1, DNAJB1, AFF4, TSPAN3, OFD1, RPL32, CCT2, ARPC1A, NUDT5, LILRA1, GGA2, DSTN, KYNU, FES, HM13, CDH23, PADI4, NOP56, FKBP4, GRAMD1B, RSRP1, PIAS1, LAP3, GBP1, FEZ2, ITGAX, IL2RG, TMEM109, SLC31A2, LILRA5, CGGBP1, ATP2A3, ITGAM, ICAM2, GM2A, DOCK2, ARHGAP9, MYO9B, MLEC, RAB8A, BTAF1, KLF2, HSPE1, JMJD1C, GRK6, MNDA, NOTCH2, RALY, SLC38A1, OSBPL9, CLK1, MT-CO2, RELT, RPL23, RPL22, RCOR1, ARIH1, SIT1, SCRN1, SEC11C, HLA-DRA, SET, TAPBP, OGDH, C11orf58, TNFSF13B, MPDU1, TGFBI, NSF, ATP1A1, UGCG, LHFPL2, PRELID1, MRPL36, CKLF, OSTC, ATG7, FCHSD2, SREK1, PTPRS, SRI, MGAT1, HNRNPA3, ATF3, TBC1D8, RNASE6, MZT2B, EIF3F, TMEM9B, RPL35, FLOT1, USP34, PIK3R5, VIM, FPR1, ATP5MC3, PTBP3, COMMD1, RPLP0, APOBR, LY75, ARL5A, BEX4, POLD4, MS4A6A, HNRNPA1, OCIAD1, HSPH1, IVNS1ABP, ATP5MJ, SELENOS, CCND3, HEXA, HIP1, MEF2A, FNBP4, PLCL2, RNF144B, CREB5, ZRANB2, CYFIP1, PTPN6, TSTD1, DOCK10, RPL6, CALHM6, ANTXR2, EAF2, RPS19, CCNY, EMP3, DNASE2, SYNGR2, WASF2, NUFIP2, VCL, USP11, TBL1XR1, SASH3, MTPN, APOL6, SNRPA, PTPN1, CKB, ATF5, SUGP2, EVI2A, LCOR, POLR2L, CARD11, TPPP3, TCTN3, CCNH, EIF4A1, CAPG, APAF1, NLRP1, SCO2, PRCP, SCIMP, TMEM131, LILRA4, MAFB, CAPZB, NPM1, TAGLN2, SSR1, TYMP, NME3, SCAND1, CIITA, B4GALT1, MT-ND4L, AMPD2, SFT2D2, TMSB10, ARHGAP1, RTN3, MIF, HADH, CCDC88B, RGS2, ARHGEF7, CORO1C, CHST12, EIF5A, ACTR3, PECAM1, SERPINB9, TUBA1C, PTPRE, USP25, CAST, JARID2, TXN, ELOB, CYB561D2, BUD23, CASP1, ACSL3, CCT3, BTF3, ITGAL, ZNF292, CBLB, UBE2D2, RNASET2, CANX, ICAM4, MS4A4A, KDM6A, PI4KA, SMC6, HCLS1, IL3RA, PEBP1, SMG7, EWSR1, NR4A1, CLEC10A, APOBEC3G, ANXA6, COTL1, TMEM14C, CCDC50, RPS27L, INPP4A, RUNX3, SAT1, EIF2AK4, TCIRG1, PFKL, RPS29, UPF3A, TRABD, PPP6R1, CXCR4, RBMS1, RTF1, CYP2S1, TAOK3, RPS6KA1, MT-ND1, ABHD15, PDLIM5, CD52, SERPINA1, CCNL1, RBP7, GPAT3, PLEKHM1, AHI1, CSTA, GSTK1, CD55, MYCL, LNPEP, MACROH2A1, CDC42SE1, LRRK2, HIF1A, COX5A, LMNA, MT-ND3, ETF1, RPS11, HES4, FBL, ARHGAP31, SRSF2, COXFA4, IFNAR2, HCST, RRBP1, TFEC, ARHGDIB, RPS2, RNPEPL1, LILRB2, MCL1, SSR4, DCK, PNN, TNRC6B, SH3BGRL, P2RX1, TXNIP, DUSP2, NABP1, TUBA1B, TMED9, NME4, CERK, CCDC186, FUT7, GNB2, ERGIC1, RPL23A, REPIN1, DTX2, HNRNPC, ZNF703, ATP6AP1, TSC22D3, DOK2, RAP1GDS1, PRDX2, SORL1, MTG1, CDK13, TNFRSF21, AOAH, IMPDH2, TNFAIP2, CACYBP, AGPAT5, SLCO3A1, HNRNPA2B1, DSE, ANKRD44, OGFRL1, PRMT1, ATP1B3, ASAH1, JPT1, RPS18, CHD2, CD300LF, SEMA4A, UFC1, NDUFA6, PTPRCAP, BCLAF1, PARP1, MSRB1, IRF4, TMSB4X, REL, RHOB, SLC16A3, ENO1, RNASE2, LIMD2, HLA-DQA1, ERN1, PPP1R14B, MANF, EEF1A1, YPEL3, HYCC1, RPS28, POLR2E, TMEM59, ASPH, CCNT2, VAMP2, EIF4B, RPS27, SCT, FLT3, ITPRIP, RELB, PCGF5, LIMS1
Column: CTM2-15-e70552-s003.xlsx-4_myeloid_cells-gene

Genes (1079): NME2, SRGN, DUS2, COPZ1, CD99, BZW1, NDUFA13, DCAF12, EZR, ATOX1, GABARAPL2, TFAM, ARID5B, B9D1, OSTC, SLC1A5, LIMS1, PARP14, VIM, PLAAT4, EEF2, RBM4, ATP5PF, CD38, MT-ND3, COX7A2, MT-CO2, PARVG, EIF5, JUP, DDX39A, PARP15, PDK1, LMAN2, FGR, SEC11A, NOMO2, DCK, SELPLG, TCF4, MT-ND2, NDUFAB1, LMAN1, EEF1D, IFNAR2, AARS1, DRAM2, SCIMP, AKAP19, TMEM131L, SEC62, TMEM208, RGS19, LSM14A, STAG2, TMPO, FABP5, CD180, ATP6V1G1, DDOST, DPP7, FCRL5, CDC40, UBA2, NIBAN1, ARPC1B, CEBPD, KTN1, ALG5, CNDP2, SYPL1, DENND1B, SMARCA5, GPAA1, SWAP70, TNRC6B, TBC1D10C, AKR1A1, ILF2, JCHAIN, GPX4, SLC44A2, BUD23, HSD17B11, PRMT2, SNX2, BAZ1A, RHOF, S100A6, LAT2, FAM3C, MANF, LAIR1, GLDC, GUSB, HSPA5, HSPA8, ETS1, SPN, NT5C3A, ERP44, ELL2, SLC2A3, DYNLL1, RHOB, ITGB7, NAP1L1, GLT8D1, TMEM131, TMEM39A, PTDSS1, SEC14L1, HLA-DPB1, DNM2, LGALS1, BCL7A, PTTG1, NDUFS2, CEP128, SRP9, ATF6B, NDUFB8, HNRNPL, BIRC3, TRIB1, STT3B, IFITM1, PRDX2, BLCAP, GSPT1, CAMK2D, SLC25A3, ARPC2, RABAC1, PRDX4, DDX24, IFI27L1, SAT1, CTSD, ARGLU1, PHPT1, MARF1, SELL, SRRM2, PEBP1, PSAP, DEGS1, MT-ATP8, AFF3, PDCD10, CALHM6, RPN2, SELENOS, SRPRA, INPP4A, TMED5, MAML2, P2RY8, PHC3, TNFRSF17, RPS27L, DNAJC15, SEC24D, REL, POU2AF1, IL6R, LZTFL1, TRAF3IP3, LTA4H, DERL3, CNP, BCL11A, TOP1, TUT4, OSBPL10, NIPA2, IL10RA, PPP1R14A, YTHDF2, HHEX, CLDND1, DAD1, TAF15, FGD2, SEC31A, TAF7, SLC38A10, RRBP1, BHLHA15, IFI27L2, PIH1D1, VPS4B, MRPS6, ZNG1A, SEC13, TIMM8B, CISD2, YIF1A, BRD2, MESD, EMC7, FRYL, BLOC1S2, TPD52, RPL31, HCST, MGAT1, CLEC2D, PABPN1, NME1, CHI3L2, EIF4A1, PDIA6, LCP1, USP15, PSMC6, PTPN1, CITED2, BCL2, MT-CYB, HVCN1, STX7, FNDC3A, ADAM19, CD22, NHERF1, DAP3, BID, PABPC4, IFI6, ARHGAP15, TMEM123, AP2S1, HLA-DMA, TP53INP1, CD63, YBX3, LYL1, LGALS9, MT-ND6, NUCB2, TMBIM6, PTP4A2, HDLBP, ARSA, COPB2, ARHGAP9, ENTPD1, S100A11, CYB5R3, PAPSS1, SLC33A1, IRF1, EDEM3, SRSF2, GFPT1, PLEKHG1, TUBB4B, DMXL1, GGH, ATP5F1A, S1PR1, PRKACB, CSGALNACT1, PAPOLA, TMED3, ATP5MG, LDHB, NUGGC, HMGA1, CANX, NOTCH2, ZFAND6, NDUFB11, HSD17B8, BUB3, KHDRBS2, RERE, CCR6, NFKBIA, TBC1D9, SAMD9, LARS1, ITM2A, WARS1, MCL1, GAPT, KDM5D, RNF181, CHPF, CD27, PIM2, IGF1, MRPL52, AHNAK, SMCHD1, MIS18BP1, LPXN, PPM1K, MIXL1, AQP3, CHD2, HLA-DPA1, ADAM28, GPR183, MAP4K1, DSTN, SRM, CNOT8, CTSC, TMSB10, IFI30, STAT2, CALU, RPL36, COTL1, CD83, LTB, PLEK, CAV1, NPIPA1, TXNDC5, PDXK, TMCO1, BACE2, SELENOH, POLD4, PRMT2IP, LBH, MACROH2A1, GAB1, ZBP1, SAR1A, PHF11, PPA1, RB1, SEC24A, MIF, PPIA, CLIC1, PTPN18, CD59, IER3IP1, ZBTB38, HNRNPA2B1, TPST2, PSMB2, PRDM1, UBALD2, LMO4, SMARCB1, CCDC85B, TPM3, KLF6, RHOH, DAZAP2, ERGIC3, RUBCNL, CTSZ, ZNF107, CAPZB, PSMB9, BTLA, FCMR, ATP5F1C, CYSLTR1, TMEM167A, COPG1, TRIM22, RAB4B, GLCCI1, USO1, LRRC59, ARL5A, ORAI2, PSMB1, NCOA3, OSGEP, LILRB4, KLF2, RPL41, IQGAP2, TTC3, BCKDK, SMAP2, FBXW7, KPNB1, UAP1, DDX5, RBM3, SLC25A4, CCPG1, ZYX, BAK1, ICAM3, ZDHHC21, RPS14, GNL3, ANKRD37, JAK1, HNRNPC, CYCS, SGK1, UQCRQ, DNAJC3, TOR3A, HYI, MT-CO3, SYK, SINHCAF, ACP5, EAF2, RPL14, RIPOR2, CD82, TWF2, APLP2, CD72, ARL4C, CUTA, IRF2, NCR3, ARID3A, NUCB1, LAPTM5, SYTL1, IRF5, SELENOF, PBXIP1, TSTD1, PREB, GANAB, DEK, FCRL3, CCDC69, RBBP6, SLC17A9, MYADM, TSPAN13, FTSJ1, GMDS, S100A4, HLA-DRB5, ATP5MC1, NDUFA11, GMPPA, ANXA2, APPL1, CALR, VCP, POLR2L, AP3B1, COX5A, BIK, PPCDC, FGFR1OP2, ACADVL, NCF1, COMMD3, MORF4L2, KDM4C, BSG, ICAM2, IFI35, SURF4, GNAI2, CCDC88A, TUBA4A, ATP5MC3, HSPA9, SF3B5, FKBP2, U2SURP, ISG20, SEPTIN6, SF3B1, TMED9, EIF4G1, TMEM214, TXNDC15, VPREB3, TNFSF10, NDUFC2, HERPUD1, NCLN, AIM2, OGA, CADM1, SELENOK, RNF126, ARMCX3, SPATS2, LAMP5, HSPB1, MDM2, IKZF3, SELENOW, SRP72, RBBP4, RTN3, PKM, YPEL5, SPCS1, LSP1, SH3BGRL3, ATP2B1, SSH2, GSTP1, CORO1B, PKIG, MTHFD2, PSMA5, NR3C1, CHD4, PPCS, PTPRC, UBA5, OGT, BLK, YIF1B, CNKSR1, AIDA, IER2, SPCS3, CHCHD2, ZNF593, CLEC17A, SNRPA1, PPP1R15A, SIL1, CNPY2, RESF1, MYO1G, PRPF38B, SNX22, CIRBP, DUSP1, MYCBP2, NDUFA1, CDC42EP3, PDIA4, LTK, MAN1A1, LIMD2, TXNDC11, RGCC, YWHAH, SLAMF7, EMP3, JPT1, CHID1, RPS20, SNX29, SSR3, RCSD1, SLC35B1, MAPK1IP1L, ATM, NANS, CCDC50, CCDC167, RNF13, SND1, PLEKHF2, SFPQ, RGS10, EEF1A1, COX7B, C1GALT1C1, ITPR1, CAPG, ODC1, VSIR, LAP3, BANK1, ARHGAP25, SQSTM1, ROMO1, GSTK1, FUT8, PLD4, ABCB9, PKHD1L1, ACSS1, TAGLN2, SRPRB, SDF2L1, CKAP4, ITGB1, GPS2, HLA-DOA, MEI1, RPL13A, SKAP2, KLHL14, LIME1, IL4R, PLEKHA2, RCN2, AUP1, PSMA2, HLA-DQA1, ARF4, GORASP2, IFT57, H2AZ2, MTPN, FCHSD2, DNAJB9, THRAP3, DERL1, CLPTM1L, ZNRD2, LAT, RAC2, PPHLN1, SLC38A5, EPRS1, SECISBP2L, CYBA, FNDC3B, STAP1, CFLAR, TNFRSF1B, CD37, WDR45, TLR10, SLCO3A1, IRF4, ANKRD44, CDK2AP2, MT-ATP6, NDUFB7, CHST12, EDEM1, C12orf75, TRAM2, CREB3L2, SEMA4A, IRAG2, IRF8, VPS13C, SRP68, APBB1IP, EDEM2, CLMB, CORO7, MDM4, PSMD8, TSC22D3, DNAJC1, TRADD, VAMP5, HMGB1, HYOU1, MRPS24, JUN, NT5DC2, HLA-A, OCIAD1, RALGPS2, STRBP, TAGAP, HSPA13, DIP2B, AURKAIP1, SSR1, PAX5, ZNF860, CSNK1G3, UBTF, COPE, CD79A, RHOG, ANAPC16, PTRHD1, CYBC1, SCARB2, HLA-DOB, DNAJB11, DDX17, FOXP1, MACF1, WASHC4, CTSS, PSME2, PNN, PFDN5, FOXO1, CD74, SDF4, GRN, SLTM, H1-10, SEL1L3, SDR39U1, TUBB, RPLP1, NIBAN3, NDUFS5, MKRN1, RPL27A, SESN3, PSMB6, MTSS1, NSD3, CAPN2, ATP5F1B, TKT, SIGLEC10, TMEM59, FKBP11, ERLEC1, PERP, KDELR2, LSM10, CCNL1, CYB561A3, RFC1, XBP1, NLRC5, SSBP2, MYDGF, IDH2, FCRLA, MGAT2, PLP2, CALM2, ADA2, ARF1, SERP1, CCDC32, FCER2, AKAP13, KCNK6, EDF1, RNF213, ERN1, AGPAT5, SMIM14, HCK, ANXA5, LDHA, HID1, RNASET2, APOBEC3G, CXCR4, GUK1, TPP2, MARCKS, TM9SF2, MAGT1, UBE2I, TCEA1, CHAC2, RPL23, VAV3, MZB1, RCBTB2, U2AF2, PLAAT2, JUNB, SMU1, GMPPB, SPCS2, MRPL40, TAX1BP1, ATF7IP, MRPL16, FLNA, ADK, TMED2, MBNL1, CCND3, PYCARD, UBXN4, NMRK1, ST6GALNAC4, DHPS, ARHGAP45, TALDO1, MT-ND1, RBM47, ITM2B, CXCR5, KCNA3, MT-ND4L, SF1, SRSF11, PRDX5, EIF2AK4, NDUFB4, COX6A1, COPS5, EIF1AX, KIAA0040, NDUFV2, ANP32B, CLINT1, MARCKSL1, IBTK, SEC61A1, BACH2, ATP5MC2, KLF13, CREB3, ITM2C, HERC4, ILF3, MANEA, RAB24, VASP, PRPF6, CEP97, B4GALT3, SAR1B, NAPA, FCRL1, CHCHD10, QRSL1, MLEC, LYPLA1, RBM39, ANKRD28, CCR7, TRIM38, CD24, DGKD, TSHR, CTSH, PLD3, NPC2, RPL36AL, DCPS, UBC, P4HB, FCRL2, COL19A1, CSNK2A1, UNC93B1, CLECL1, NDUFS6, CCNC, SEC61B, UBE2G1, ADGRE5, SMARCC1, PNRC1, ECHDC1, DERL2, HIGD2A, SPIB, NUCLEOLIN, GYG1, SARAF, SSR4, OS9, KLF10, CXXC5, PARM1, RAB2A, CLN6, HMGN2, TBCB, MT-CO1, CRELD2, NDUFB6, NDUFV1, LARP1B, PGLS, TXNIP, SP140L, PIKFYVE, PCDH9, TFEB, AFF4, GLRX, NDUFS8, CRIP1, KIF2A, FDX1, TXN, FCGR2B, EIF4G2, PLPP5, PSMA3, CASP3, RPL4, TMEM258, ADH5, MTDH, RPS2, MT-ND4, ARHGAP24, NXPE3, SRP54, RTF1, PDIA3, CDCA7L, SLC1A4, PFN1, UBB, CNPY3, MYO1D, BTG1, HSP90B1, MAX, CD1C, TRIM44, SLC39A7, ATP2A2, ARID1B, CCR10, CASP10, CNOT7, OST4, CCNG2, MFF, KDELR1, DNAJC7, EIF2S2, UQCRH, TBC1D22A, TLE5, RPS18, SEC11C, BTN3A2, TPI1, RER1, RPL23A, OSBPL8, ZC3HAV1, ARF6, CGGBP1, RPN1, G3BP1, KRTCAP2, CDV3, OPN3, PRKCB, LSM8, MAT2B, NAP1L4, IFITM2, ZCCHC7, MEF2C, UBE2J1, LYSMD2, CALM3, YWHAE, CIB1, RSBN1L, MRPS14, SUB1, WIPI1, GOLGB1, NICOL1, HM13, ACTG1, STT3A, TIMM17A, H2AC6, NEU1, NKTR, REXO2, PRDX1, LRPAP1, STAT6, ZFP36L1, MT-ND5, HIPK2, SLC25A6, MPST, ARFGAP3, UVRAG, POU2F2, RILPL2, SEMA4B, ISOC2, CALM1, MEF2A, RABEP1, KDM4B, DDAH2, HIF1A, TGFBR2, TM9SF1, ADA, C1orf162, BSCL2, MYCBP, PALM2AKAP2, LYST, PPIB, SEL1L, UTRN, GAPDH, CD55, UFM1, AIMP1, PPP2CA, SHISA5, DBI, TIAL1, AKIRIN2, SRSF9, PRCP, MPC1, CD320, FBH1, TNFRSF13B, S100A10, ATF4, FAM177A1, TMC8, MCUR1, P2RY10, MS4A1, LNPEP, TRABD, LAX1, NR1H2, RPS29, FUS, TCL1A, CYRIB, DUSP5, TMED10, ACTR2, RBM38, TENT5C, EVL, ARL6IP5, UBE2D3, PYCR1, SSR2, GSTM2, VOPP1, HLA-DMB, STK17A, IQSEC1, ANKRD13A, SEC23B, PHGDH, CSNK1A1, GPRC5D, DOCK10, GLIPR1, CD40, PDIA5, JSRP1, BTK, EIF2AK2, FTH1, SLC44A1, SP100, HP1BP3, KMO, MT2A, SMC4, LGALS3, IFI16, HAX1, NASP, ANXA4, SRP19, SEC61G, NDUFA6, ALG2, SMARCC2, CPNE5, PLAAT3, TECR, CLEC2B, DDX21, TRAM1, ZEB2, CD79B, CIITA
Column: CTM2-15-e70552-s003.xlsx-5_B_cells-gene

Genes (36): TYROBP, KLRG1, KLRD1, RIPOR2, GNLY, PLAC8, PLEK, TGFBR3, CTSW, FCGR3A, SPON2, GZMA, IFNG, SORL1, BIN2, KLRF1, STK38, EFHD2, SAMD3, C1orf162, CD300A, GZMB, FGR, FGFBP2, KLRK1, C1orf21, S1PR1, EMP3, FCRL6, CST7, NKG7, PRF1, S1PR5, CX3CR1, ARL4C, CCND3
Column: CTM2-15-e70552-s010.xlsx-cell_signature_information-Cytotoxicity_signature

Genes (163): AKAP5, TBL1XR1, HSPB1, DDX3X, UBC, PAM, ID3, ITM2A, NAB1, OSBPL3, CSF1, IDH2, SPRY2, VCAM1, ALDOA, SEMA4A, CADM1, GBP2, RAB27A, CXCL13, IFNG, SRGN, GPR174, ARPC5L, CALM2, PDIA6, PHLDA1, ZDHHC6, TRAF5, NBL1, EID1, CD27, ESYT1, PCED1B, IFI16, CD2, SIRPG, SLA, KLRK1, STAT1, RDH10, TNFRSF9, PTPN6, UBE2F, HLA-DQB1, GOLPH3, ATP5F1B, CTLA4, LITAF, TAP1, APLP2, SRSF1, MYO7A, TOX2, PAPOLA, COTL1, PRKCH, RGS2, GFOD1, CCL3, CXCR6, IRF8, CBLB, SNX9, MATR3, ITGAE, NCOR2, HSPA1A, ACTG1, TNFRSF1B, LAG3, SNAP47, HAVCR2, RGS4, HNRNPK, FCMR, HLA-A, NFATC1, HSPA1B, SDF4, UBB, FCRL3, TIGIT, PDCD1, ARID4B, CD200, FYN, TPI1, RNF19A, WARS1, B2M, FAM3C, PGGHG, TOX, NCOA3, SRSF4, DUSP2, PRF1, ETNK1, DUSP4, ARF6, DGKH, H3-3B, LUC7L3, AGFG1, PAG1, ENTPD1, PDE7B, PTPN11, RNF149, PTPN7, IGFLR1, HLA-DPA1, PSMB9, EWSR1, ZC3H12C, ACTB, IL2RG, ARL6IP5, SPDYE5, GNAS, DDX5, CCL4L2, NSUN2, LSP1, CCL4L1, ITK, CD8B, IRF9, CD8A, STAT3, PTPRCAP, ARNT, GALNT1, ARPC2, ETV1, CSDE1, CD7, LYST, ROCK1, CD74, ANKRD10, SYT11, KIR2DL4, TRIM22, EDEM1, CAPRIN1, TMBIM6, RASSF5, FASLG, PTMS, OGA, HNRNPC, LDHA, IRAG2, CCND2, LIMS1, TNS3, HLA-DRB1, RAPGEF6, HLA-DMA, TBC1D4, FABP5
Column: CTM2-15-e70552-s010.xlsx-cell_signature_information-exhaustion_signature

Genes (24): IL10, TNFRSF18, TNFRSF4, ENTPD1, ITGAE, STAT5B, SELL, STAT5A, CD3E, LGALS1, CD3D, CD5, FOXP3, CTLA4, TGFB1, IL12A, IL2RA, NT5E, CD3G, LAG3, CD4, EBI3, LRRC32, IZUMO1R
Column: CTM2-15-e70552-s010.xlsx-cell_signature_information-Treg_signautre

Genes (20): AQP9, FCN1, VCAN, CD36, TIMP1, CXCL8, PPP1R15A, LILRA5, NEXN, NAMPT, S100A12, IL1B, MARCO, S100A8, S100A9, G0S2, THBS1, CD300E, CCR2, BCL2A1
Column: CTM2-15-e70552-s010.xlsx-cell_signature_information-Monocyte_signature

Genes (23): CD40, HLA-DOB, HLA-DOA, CD209, ITGA4, CD1B, HLA-DRB5, CD1A, CD207, ITGAX, PDCD1LG2, CD4, CCR7, HLA-DRB1, CD83, LY75, CD86, NRP1, CD1C, CD80, ITGAM, CMKLR1, HLA-DRA
Column: CTM2-15-e70552-s010.xlsx-cell_signature_information-MDSC_signature

Genes (8): CTSW, GZMA, GZMB, GZMK, GNLY, PRF1, GZMM, GZMH
Column: CTM2-15-e70552-s010.xlsx-cell_signature_information-NK_cell-Cytotoxicity_gene_set

Genes (11): CCL4, CXCL9, IL15, CXCL10, IL18, IL6, CCL5, IL1B, CCL2, IL7, CCL3
Column: CTM2-15-e70552-s010.xlsx-cell_signature_information-NK_cell-Inflammatory_gene_set

Genes (28): JUN, FOS, HSPB1, IER2, NFKBIA, EGR1, ZFP36, HIF1A, FOSB, DNAJB1, NFKBIZ, HSP90AB1, SOCS3, HSPH1, ZFP36L1, HSPA1A, CALU, ZFAND2A, HSPA1B, HSPA6, JUNB, RGS2, BAG3, UBC, HSP90AA1, DUSP1, SLC2A3, HSP90B1
Column: CTM2-15-e70552-s010.xlsx-cell_signature_information-NK_cell-General_Stress_gene_set

Genes (69): KLF2, H1-4, MT-ND6, GIMAP2, ZFP36, UCP2, MT-ATP8, EVL, TIPE2, MT-ND1, ID3, MT-ND4, LY6E, H1-3, TMEM204, LRRN3, MT-ND4L, GIMAP7, SIRAL2, TNFAIP3, IER2, MT-ND5, FOS, ATP6V0E2, RPS4Y1, PASK, ATF7IP2, SRSF5, TAGAP, JUNB, RPS10-NUDT3, ISG15, MT-ATP6, CISH, CCR7, DNAJB1, MT-CO1, ZFP36L2, RNASET2, HNRNPDL, TNFSF10, ERAP2, MT-CO2, CD40LG, HNRNPA0, GIMAP5, DDX5, GIMAP4, RPS26, TSC22D3, CHI3L2, IL7R, HECA, FHIT, IFI6, C14orf119, RGCC, MX2, RPL41, MT2A, TRIM22, PCED1B, TXNIP, S100A11, IFITM3, STAT1, IRF1, MX1, ITM2A
Column: CTM2-15-e70552-s001.xlsx-T_CD4_c01_LEF1-Unnamed_0

Genes (101): FOS, RPL41, MT-ND1, OAS2, MX1, UCP2, IL7R, IFI6, TSC22D3, TNFSF10, SIRAL2, ERAP2, TMEM204, IFI35, PIM2, IFITM3, TGFB1, DDX5, SRSF5, IFIT2, OAS1, JUND, GBP2, DDX3Y, MT-CO3, RPS26, MT-CYB, ZFP36L2, RGCC, EPSTI1, MT-ND4L, ITM2A, FOSB, JUN, S100A11, RPL22L1, CD69, GIMAP5, SARAF, S100A4, IFI44L, TIPE2, ID3, UBE2Q1, TNFAIP3, DNAJB1, GBP4, MX2, MT-ND6, PLAC8, EIF5A, LAPTM5, GIMAP7, HNRNPA0, NOSIP, MT2A, MYOM2, CXCR4, H1-4, SOCS3, PCED1B, TRIM22, LRRN3, TXNIP, TAGAP, PPP2R5C, DENND2D, ISG15, GIMAP4, RPS4Y1, TRABD2A, MT-CO1, CCR7, H1-3, MT-ND5, HNRNPDL, PSMB9, CORO7, JUNB, STAT1, HERC5, SKIL, CISH, FOXP3, ATP6V0E2, MT-ND4, GIMAP2, HECA, DYNLL1, DUSP1, GBP1, RPS10-NUDT3, MT-CO2, LY6E, IRF1, ATM, PASK, RTKN2, MT-ATP6, PLSCR1, MT-ATP8
Column: CTM2-15-e70552-s001.xlsx-T_CD4_c02_FOS-Unnamed_0

Genes (153): RPS10-NUDT3, TNFSF10, IFI35, ARIH1, ATF7IP2, PARP9, MT-CO2, SELL, GNAS, TSC22D3, IFITM1, SLAMF1, IFIT1, MT2A, OAS2, S1PR1, CCL5, MT-ND6, TMEM140, JUNB, OASL, SAMD9L, HNRNPA0, PLSCR1, LYZ, MT-ATP8, ITM2A, SAMD9, HOOK2, H1-4, GBP4, COTL1, TRIM22, CRIP2, JUN, CCR7, CISH, IFI44L, FMNL1, GIMAP6, RIGI, LEPROTL1, GIMAP4, BST2, TUFM, TIPE2, TGFB1, HERC5, CXCR4, SARAF, DDX5, IFIT2, TNF, MT-ND2, LPAR6, MX1, MX2, DUSP1, FOS, ISG20, GBP1, TAGAP, STAT2, SOCS3, MT-CO3, GIMAP8, RPL41, OGDH, APOL6, MT-CO1, MT-CYB, RPS4Y1, ISG15, MID1IP1, ITGA4, TOB1, MT-ND1, ID3, IRF9, SUN2, GIMAP2, LGALS9, NSMCE3, EVL, HNRNPDL, GIMAP1, GPR174, IRF1, CMPK2, TAP1, DDX60L, BIRC3, SRSF5, MAL, TENT5C, SRGN, PIM2, DDIT4, RTP4, JUND, MT-ND4L, PLAC8, ZFP36L2, MT-ND4, H1-2, LY6E, RNF139, MT-ATP6, GZMA, MT-ND5, OAS1, EPSTI1, UBE2L6, HECA, ARL4C, ERAP2, RPL22L1, S100A11, PPP1R15A, RPS26, IFI44, TXNIP, IFI6, XAF1, STAT1, ZFP36, GIMAP5, HLA-DRB1, FOXP3, IRF7, PSMB9, IDS, CDC42, IFIT3, IFITM3, NR4A2, GIMAP7, CD69, DUSP2, DTX3L, IFI16, DNAJB1, H1-3, RGS1, MYOM2, DYNLT1, TUBA1A, OAS3, TNFAIP3, CORO7, GBP2, FOSB, EIF2AK2
Column: CTM2-15-e70552-s001.xlsx-T_CD4_c03_ANXA2_FOXP3-Unnamed_0

Paper: PMC12699144 (part 2 of 5)
